Paper: PMC12497674
Source: Rummagene, which extracts columns of genes from supplementary tables. Genes are given as human symbols even where the study used another organism, and not in the table's order.

Column: 44330_2025_Article_41.nxml-Table_4-Gene
Genes (50): MYLK3 SPHK2 PLD2 EIF4E2 RXFP3 EIF4EBP1 NRAS GNB2 MAP2K2 RPS6KA2 PPP3CC GNB1 GNG2 GNB5 ADCY4 GNGT1 GNG10 ADCY7 RXFP2 MAP3K1 NFATC2 CAMK2G CAMK2B MAPK10 GNG13 RPS6KA6 NFATC4 MAPK12 PPP3R1 RPS6KA3 GNG3 CAMK2D MAPK13 MAPKAPK3 PPP3CB MYLK4 MAPK8 GNG7 MAPK14 CALM3 ADCY8 MAP2K6 NFATC3 MAP2K3 PRKACB CALML3 ADCY9 GNB4 MAPK11 MKNK2
